Paper: PMC7484474
Gene lists read by software from the paper's tables and supplementary files (Rummagene). Names were converted to human gene symbols, whatever the organism studied; row order is not kept.

Column: fonc-10-01320.nxml--Unnamed_1
Caption: the most altered in both EC histotypes (48% in EADC vs. 47% in ESCC; **Table 3**)  Alteration frequencies at single marker or locus levelInvolved geneTP63CCND1TP53CDKN2ASMAD4
Genes (5): TP63 SMAD4 CCND1 CDKN2A TP53
